Source: Rummagene, which extracts columns of genes from supplementary tables. Genes are given as human symbols even where the study used another organism, and not in the table's order.

Genes (705): RANBP17 RASGRF2 SRPRB ANKRD27 LMO7 HERC4 TSPAN12 LSAMP PICALM PDE8A ARID1B ANKRD44 ANK3 SEMA3E UBR1 BRD10 CDC14A NAB1 SP110 JCHAIN ZNF638 TICRR KCTD3 ASZ1 MDN1 KLHL1 COG6 POFUT3 PPP3CA LRRFIP2 CYYR1 MYO9A EPHA3 INVS USP53 LIMS2 ADARB1 CLCN1 NRG1 SNAP91 USP25 SLAIN2 DCUN1D1 AGPAT5 PCGF5 CACUL1 SCP2 GAB3 EYA1 ADGRF5 PTGDR DPYSL3 CAMSAP1 TEX9 LUZP1 ADAMTSL3 LRRC69 SNX1 CREB5 TGFB2 CCPG1 ZBTB25 SUN1 MGAT4A SRRM2 CHCHD6 DCLK1 EML4 STARD7 TENM3 TUSC3 TAB3 ARID2 ANAPC4 IGF2BP3 FGFR2 SPRED1 LHFPL3 ANKIB1 ATXN10 FRZB ZMYND11 B3GALNT2 SLC10A6 TTBK2 RIC1 CHD6 BOLL SYT9 GCFC2 RPS6KA3 AXDND1 LNPEP ZNF248 GSPT1 INPP5F RALGAPA1 RIMS1 COL6A6 TUT4 MYBPC1 SLC25A30 LRRFIP1 EYA4 MYBL1 SEMA3F JPH1 IQGAP1 TBCEL NDUFAF6 NEXN ATP5PB XK PALM2AKAP2 PSD3 ZNF215 ESCO1 INTS9 HIPK2 GYG2 GAS2 BCAT1 VRK1 DOCK1 ZDHHC17 MIER2 KIF1B FHIP1A FKBP9 ERCC6L2 SENP6 PTPN3 RABGAP1 AGA MORC3 LRCH3 UTRN ACTN2 RLF PTN CLPX ZFAT CLOCK SCRN3 OXCT1 RNF111 IL18 ITIH5 PKNOX2 WNK3 CHD2 MAPK1 SPAST LMNB1 RERE CDC14B SPINT2 ATP8A1 ZYG11B PPP1R12B NECTIN3 ADCY9 SLC43A2 TMEM266 USP13 NAV3 ARNT2 TXNRD2 NSD2 PLCE1 PARD3 BANP EEF1D CDK13 MIPOL1 DCAF6 ST3GAL6 LAMB1 PRSS12 ASB2 CUTC DNA2 ERI3 KAZN ARHGAP10 NUP153 DDX10 RIMS2 MTFR1 NRG4 DOCK4 UBE2Q2 BOC CNTROB CCDC141 GOLGA4 AGL AKT3 IGFBP5 KNTC1 ROR1 TBC1D12 NFATC3 SSX2IP TOLLIP COP1 SRSF12 SLC38A1 XYLT1 NR1D2 KDM5B NBEA DMTF1 OXR1 KMT2C PDE7A NCAPG NLN MED30 COBL NSD3 RERG LPP SENP7 STK33 CD36 PARD3B EMC2 ZFHX4 CSGALNACT2 MYPN KANSL1 ZNRF1 PIEZO2 MICU3 SLC49A4 ENC1 CIT PHKA1 HPSE2 MEI4 WRN RPAP2 SEC24A ARHGEF7 EBF1 TACC2 MERTK PCDH7 NGEF PRKAA2 ANKS3 PCNX1 TTN SNRK TFDP2 EPB41L4A SPIN1 RYR3 UBL5 NCKAP1 RAB5C PPHLN1 NEB PPP6R3 HSF2 XPA FKBP5 LAMA2 CARMIL1 COPB1 STXBP4 RALGPS2 RIC3 RHOBTB3 RAPH1 STAU1 OTUD4 SETBP1 ZNF148 ABCC9 ADGRA3 NOD1 COL21A1 ASH1L ZNF169 EZH2 HOMER1 GET4 LRP6 ODAD2 AMPD1 NDFIP2 TMEFF1 MLIP CCDC6 POPDC1 ERBB3 SNX10 PFKFB1 LMAN2 BLTP1 PPP2R5A PAPSS1 SMC4 GPC3 ABCC4 ADAMTS16 SON NOX4 NCOA1 MAP9 TP63 NVL FHIP2A CNTLN ANKRD50 HADHA SCN5A EYA3 PTPN4 AASS LAPTM4B MSI2 YBX3 FGFR1 CLSPN SCN3A JMJD1C CEP63 C2CD5 PTPN14 HELLS ZEB1 MYBPC2 PTPRD ANKRD66 AMOT VCAN MIA2 PCM1 MYOZ2 GFRA1 DOK5 APAF1 BACE2 NFASC SPAG1 ALPK3 CDKAL1 FLT1 WDR44 AHI1 RBM20 LRRC49 TRIM24 ARL6IP5 MOGAT1 ZC3H14 BABAM1 GOSR1 EFNB2 PHLPP1 LRRCC1 VDAC1 STT3A NADK2 RAB3IP PARP8 VEGFC ARHGAP6 UBE3A ARPP21 ZCCHC24 CDON SCAMP1 OBSCN TM9SF3 LARP4 EED PSTPIP2 ASTN2 CIP2A LONP2 NOTCH2 RPS6KA5 EVC2 SMAD4 MTHFD1 SEC23IP GRSF1 ST6GAL2 MTMR3 MED12L SLC9D1 STRN3 FBXO31 NUP88 CNIH4 KCNN2 MRS2 SDK1 FAM76A MSH4 OGDH CLYBL ST6GALNAC3 MKLN1 EIF4A3 PPIP5K2 ADAMTS12 ATG4C FNIP1 ADAMTS20 SMARCC1 CWF19L2 DPY19L4 ELF2 NAPEPLD SUMF1 INTS8 ATP6V0A2 CHD7 TNNT3 SNX27 ALPK2 AHCTF1 UBE4B AP3B1 SOS2 MET FAT1 ARHGEF6 TTC23 CEP112 RNF121 HACD1 TM6SF1 PDGFC LPAR1 ZCCHC2 HPS3 ALCAM PSME4 KDM5C CEACAM16 VRK2 SETD7 G2E3 DNAH11 SUGCT SH3GL3 RBPJ UNC80 SRSF1 ACACB GANC MCF2L2 EPDR1 HADH NUP35 IQGAP2 IDE DUSP10 CAMK4 CTNND1 AP4E1 GALNT7 SUCO MTUS1 MOXD1 ACVR2A PALLD ZBTB16 AKAP13 RAB23 KTN1 CDK8 USP47 EARS2 UBR3 AGMO INPP4B ARHGEF12 IL9R PLCL2 RIC8B ARHGAP28 FOXP1 SC5D DCLK2 RPAP3 TPP2 MEF2C PCNT ELF1 PAPOLG RGL1 TNPO1 ANO5 CUL7 PTPRB DMD ATP2A1 GMPR DLG1 PDE7B STK39 YAF2 SORL1 NF1 CCDC93 PTPRM F8 SORBS1 ACAP2 SOX6 FBP2 CCDC88A TRDN TTC3 SYDE2 COPG2 TARBP2 FAM13B SLC8A3 PPP2R3A CDH7 CDH2 IGDCC4 KLHL5 KLHDC1 SLCO5A1 SRPK2 DOCK7 DENND1B COL15A1 GOLM2 HUWE1 SMC6 COL12A1 EHMT1 AMOTL1 KIF22 ARMC8 POSTN DLGAP4 FBXO32 ZNF382 NRK FASTKD4 AMBRA1 FBXL2 IFFO1 RNGTT PLXNA2 PTPN11 SLC9A2 IGF2BP1 ATRX SANBR TMEM245 P3H2 MYO18B STAU2 ELMO2 ZFAND4 MRPL35 SOBP DOCK9 WWP1 VPS13B CACNA2D1 AGPAT4 ATAD2 LEMD3 ST7L PANK2 HCFC2 ASAP2 DNM1L TMTC2 ITGA6 ARHGAP5 PBRM1 RNF150 TENT4A MYOM1 ZZZ3 PPIG ASXL3 GADL1 LIN52 TBC1D5 LRBA ARHGEF26 PALMD SGCB TASOR2 PIAS2 VAPB CARNMT1 FAM53B DNAJC13 PAX7 FRY GPN1 PSMC1 TRIM63 TNRC6B FGF2 UBAP2 CDC42BPA RYR1 VSTM4 TRMT11 UBE2D1 GFM1 DIAPH3 GXYLT2 SYNE1 FAM169A TPM3 ANO6 ZNF532 PPP1R9A YES1 NRCAM SEMA3C VWA8 UGGT2 KANSL1L FOXN3 FYCO1 BCL11B TBC1D14 SLC25A24 CDC6 RYK RAD23B STK10 EML5 GNB1 SPTLC1 SCMH1 CCDC90B BTBD9 LRP5 ABLIM2 ATRN SESTD1 NAA35 CEP57L1 CAAP1 CMYA5 HFM1 EPHX1 IPO8 TMEM38B MTREX ADAMTS9 L2HGDH ANKRD11 PPP1R12A JARID2 MAPK14 MUSK SEMA3A CMC2 SLC25A26 IFT80 ZDHHC21 KIFAP3 ITCH ITGA4 PHF21A INTS7 ANKRD23 TASP1 FAM13A C1QTNF3 CNKSR3 PTBP1 GJC1 PROM1 HIPK3 HIF3A ADGRL3 STK3 MANBA PDE4DIP NFIB INSR RUNX1T1 PUM1 EBF3 REV3L SFMBT2 SUPT3H ANOS1 FBN2 MARK3 HIF1A KIF16B IL17RD
Column: 12864_2020_6649_MOESM6_ESM.xlsx-Sheet1-Gene_name
Caption: (|log2FC| > 2 and P-adj < 0.01) between the different developmental time points (Fig. **4**)  Additional file 6: Table S4. Stringent conditions differential expression of circRNAs and their annotations identified during the seven stages

Genes (1564): ZNF292 STK3 USP13 RHOBTB3 ATAD2B LEMD3 CKAP5 ATP2A1 PICALM MTHFD1L PLA2G7 RIF1 LIN52 GAS2 IPO11 NSD2 HCN1 GLI3 FARP1 OGDH DZIP3 SMARCC1 PLXND1 RAB3IP ANO6 TNPO1 GANC TMF1 PDE4DIP INTS9 WSB1 RTCA GTF2H3 PHF10 KIF3A ITPR1 ATRN AHI1 CHODL SLC9A2 PROM1 COPG2 MYL4 MAPK8 SP3 KNL1 KLHL1 CALCR ANK2 NFATC3 NUCB1 ESCO1 SRPK2 RYK ZYG11B CLOCK GOLPH3 EXOC1 MIPOL1 ZNF644 ZNF568 ALPK2 PTPN4 ARID4A ZNF638 FAM114A2 TBCD KDM5C BORA POLR3E MYBPC1 DDHD1 SMYD3 LNPEP SEC63 OXCT1 NPNT ZZZ3 RALBP1 ARMC8 PPAT WDR35 PCCB ABL1 ASXL3 TAB3 TRMT44 COL15A1 DNAH11 VASH2 RRAS2 DYSF LPAR1 COPB1 PUM2 IGFBP5 PRELID2 PMS1 SOX5 PRSS12 MRPL1 WDHD1 TMTC1 ZC3H7A LIMS2 ACTR6 RYR1 DMD AGL LMBRD2 SNX7 SON PPIL4 SLC8A1 BANP ORC6 AGPAT5 LTBP1 PPP1R9A MET IDH2 DMXL2 PPP2R5A THADA NAV3 ARFIP1 BTBD9 NAP1L4 SETD7 JARID2 CCDC68 MUSK PAX7 UPF1 XK SVIL KAZN PLEKHG7 DACH1 PANK2 CAB39 EFNA5 HIF1A CDKAL1 PALMD NEK11 VDAC1 SPTLC1 SSX2IP EBF3 INPP5F CNOT2 QKI ADGRB3 MYO18B NEDD4L BOC GOSR1 EXT2 CREB5 NHLRC3 HOMER3 COG3 RBM33 ANGEL2 FMN1 SPATA9 RPRD2 RECQL PIAS2 MICOS10 VAPB CPAP NAA16 TET1 LPP FAM53B B3GALNT2 HTT ASPH RABGAP1 SYNE2 PRKAA2 OPHN1 SANBR CATSPERD SEMA3A VWA3B TOGARAM1 MTMR3 FBXL2 PTPRB MAP3K5 GET4 SLC22A16 LRP6 CLSPN SENP6 IFT74 IL17RD METTL25 AMOT ZNF248 GRSF1 KCNN2 PIEZO2 BACE2 ABLIM1 SLC4A1AP SGCE YAF2 MRPL22 LARS1 IPO8 PTBP3 ATR TENT2 PTPN11 MTHFD1 BBS9 PCM1 KCNIP4 SNX10 TRAK1 DOP1A ZCCHC24 NCKAP1 MSH4 SEMA7A CUL7 ADAM17 PTGDR SETBP1 PLPP1 GOLM2 BICC1 SLC22A3 HIPK2 PARVB ACTN2 EBF1 KIFAP3 PIK3C3 HFM1 IGF2BP1 PLCL2 ITIH5 ZC3H12C RERG STK39 GPBP1 SYNJ1 ADGRL3 SGCG RAPGEF2 ST7L ORC4 ZNF169 ZNF148 POGLUT2 FAM228B STRN3 FNBP1L ODAD2 IL27RA DYRK1A MYBL1 EML6 TLK1 CNTROB ZC3H14 GCFC2 CREBRF MSI2 CTNNA1 EVI5 ZMYM4 ARHGAP5 TRIM24 PRKAA1 LRRK1 PANK3 ASH1L XPO1 TXNDC11 NEB PSD3 AP3B1 ST6GALNAC3 PTN CDC73 PSPC1 PTBP1 ELF1 MGAT4A TMEM131L EYA3 DPP8 CHD2 BRF1 TACC2 RIDA RNMT UGGT2 CTNND1 RNF38 POC5 TTC23 ENPP2 CCSER1 DHX36 NRAP MSRB3 BLTP3B NRK UIMC1 PGR STK33 IGF2R UGP2 ATP6V0A2 CREM COBL RSRC2 PLCB1 ABHD18 GDAP2 NSD1 TTC28 ZNF354C BRWD1 INPP4B SFMBT1 USP53 MCM3AP TNIK FKBP9 NBEA MRPL35 VPS35 DEPTOR PIK3CA GDI2 WRN SUGCT RANBP17 STXBP4 ATP8A1 MNAT1 LAMB1 SEMA3E SNX4 CRYBG3 ACACB P3H2 YTHDC2 RBM20 SCN3A FOXN3 MCF2L2 FMNL2 CDK5RAP2 LRIG1 CFLAR STRBP SLC38A1 TNS1 RILPL1 DISP1 EPB41L4A ADAMTS12 NFASC C2CD5 MYRF KPNA5 INSR ZWILCH STX16 GPC3 HNRNPR APAF1 DENND1B CACUL1 THAP4 COL6A6 EYA1 FBXW4 SLC4A7 UNC80 RIC8B TTBK2 ZBTB25 NBN HUWE1 ITGB5 DPYSL3 SWT1 ADAMTS17 TMEM67 TPM3 DGKH ZNF215 FAT3 FGF2 NIN NUP98 INPP5A SATB1 SIK3 RNF13 GXYLT1 EIF3E TBC1D14 ANO5 BLTP3A LMBR1 NRXN1 SLC25A30 VCAN ASTN2 UBAP2 EEFSEC ZNF608 SRPRB JMJD1C RCL1 DKK2 ABCC9 ARID1B FASTKD2 SEC23IP LRCH3 NFKB1 PREX2 PRMT9 LSAMP RPAP2 CCDC117 RPAP3 ANKRD66 DOCK9 DECR1 ATRX FBN2 CLCN1 INVS RAPGEF4 CHD9 ZNF532 BLTP1 OSMR ABLIM2 MYOT ITCH SORL1 NUP153 CRTAP NDRG3 PPP1R12A SCP2 IFNAR2 NEDD4 PTGES3 CHST3 SHISA6 SPG21 TANC2 AEBP2 SPIN1 FASTKD4 TBCK USP3 AFG1L TNRC6C PARP11 LARP1B ZMYND8 CDC6 LONRF1 NAB1 MYLK4 EXOC6B SNTB1 CSGALNACT2 TADA2A EPDR1 NVL CNOT6L PHF3 CCDC14 SLC16A10 ARHGAP6 RAD51C RALGAPA1 ABCB4 NCOA1 KLHL5 LRRCC1 RPS6KA5 CMC2 GFM2 CEP128 SOX6 CDC42SE2 CAP2 FURIN CLYBL EML1 CLPX KIDINS220 ARHGAP26 TENM3 SLTM KAT6B ATL3 CHM EEF2K PCNT SAMD4A KNTC1 CWF19L2 TUSC3 SNX27 UBA6 BIRC6 ENC1 NRG1 PWWP3B SGCB PANK1 PHLDB2 CLHC1 SUPT3H TMEM245 EHMT1 PARD3 GCH1 PDE8B OSBPL1A AP4E1 GNAI1 SOS2 ASZ1 GRIP2 WDR27 CSNK1G3 BRD10 HOOK3 UTP18 EIF4E GMDS FAT1 RAB27B LIFR SASH1 EIF5 PLEKHA3 SEMA3C BAZ2B ERI3 GINM1 SLC10A6 NDE1 MCCC1 ZNF12 KTN1 CROT ANKRD27 DUS2 ELF2 SLAIN2 SLC15A4 RNF121 PTPRD RABEP1 PDGFD ASB11 GFM1 B4GALT4 MYO10 PAPOLG RIMS2 ZFAT RNGTT KIF27 HPSE2 SLC25A17 NMD3 ADGRG6 TICRR CD36 DOCK7 NDFIP2 GALNT7 GXYLT2 PRKACB SPRED1 HSF2 HNRNPM TPP2 SPAST EPB41L3 LARP4 AMPD1 VPS8 HDAC4 SAMTOR NR1D2 GSK3B MAP2K4 LHFPL3 LAMA4 UBXN2A CUTC PAN3 NSD3 KLHL24 GALNT1 CASK DLGAP4 ACSL3 ACAP2 CEACAM16 ZEB1 NAPB TTC7B PRKRA NAA35 LAMA2 RLF CAST RUBCN SMCHD1 RNF216 ATAD2 ST6GAL2 SMURF2 FBXO32 ROR1 PABPC1 UBN2 NFIC IFT80 SVEP1 ULK2 VWA8 SF3B1 SLCO5A1 CLIC5 FOXP1 ADCY2 PIGK CNIH4 UGGT1 DNAJB6 CUL3 SLC71A2 BMP1 FOXK2 MTFR1 SCAF8 AKAP13 TEX9 RAB5C TCEA3 FTO MYO9A DUSP10 EZH2 OCA2 FNIP1 SLC71A1 WDR47 COL14A1 GNB1 RAP1B DTNBP1 MICU3 NFIB TMEM62 AKAP10 APBB2 ARV1 GALNT12 THUMPD3 HLCS TSPAN3 CNKSR3 ABCA10 STK10 WNK3 TSGA10 IFT25 GPN1 PLCE1 MAP4 ZDHHC20 NOD1 CSNK2A1 FBXO31 CDK17 UBE2Q2 NEXN PUM1 GYS1 ADGRF5 INTS8 ANKRD50 MRPS25 ZNF451 C1QTNF3 MTREX AMOTL1 AIDA FARS2 ATP8B4 UBE2G1 SPEN IL9R DDX10 BRIP1 XRN1 PMM2 MSMO1 MEGF10 PCGF5 NEURL1 DOCK1 KANK2 DLG1 TM6SF1 ZNF449 INO80 TRIM63 PDE7A FHIP1A ACER2 PTDSS2 EPHX1 VPS54 OBI1 YBX3 CDC42BPA MYSM1 HEATR5A PLXNA2 EXOC4 PDLIM5 ZFAND1 PTPRA MARK1 BARD1 ZNF280D RCBTB1 MOGAT1 CDC14A KIF24 GMPR EPHA5 CARMIL1 CEP112 RAP1GDS1 ARHGAP28 AGK JPH1 MTMR10 RAPH1 PALLD YEATS2 TRMT11 SRSF12 RNASEL CPSF6 ATXN10 RPA1 ZNF385D ARID5B KANSL1 HIPK3 ATG4C LETMD1 AGPAT4 ANKRD11 PARD3B SLMAP TOPBP1 WDR59 DOP1B ACAA2 PLPPR5 ARHGAP31 ATOSA CDK13 PLCB4 TBC1D19 MTR HERC6 MBTPS1 PLXNC1 CARHSP1 PGM1 ZNF521 LRRC49 HELLS CLIP4 MIER2 PIK3R1 FER FLT1 ARHGEF7 LRP1B HACE1 ZDHHC17 FKBP5 LUC7L3 POC1B CCDC90B KDR TUT4 CHCHD6 RAB1A CEPT1 TMTC2 USP37 TNRC6B UBE4B DCUN1D4 KIF11 TNKS2 TFDP2 VPS13D SERINC5 ZMYND11 LRRFIP1 ENOPH1 PPM1A ELMO2 ASB7 UBR1 EPHA3 PFKFB1 TMLHE LRP5 FYCO1 CAMK4 GASK1B MIA2 NRCAM DTWD1 SRRM2 RIC3 SPAG1 KIF20B PHIP ZNF354A CIP2A CCDC88A DMTF1 MTCL1 PSME4 SAE1 VEGFC REPS2 FXR1 ADAMTS16 ENPEP FILIP1L R3HDM2 WDR44 PHKA1 PHLPP1 GFRA2 HMCN1 SEC22A TOX MPZL1 CCSAP LMO7 CDK8 PRRC2B CASD1 MYH10 RICTOR TDP1 PAMR1 DNM1L PLAAT1 UVRAG BIVM CCDC141 PDE7B ATP5PB APPBP2 TECRL PPP6R3 OXR1 AGA POGLUT3 ADAMTS6 FBXL17 INTS7 PLEKHA1 ARID2 UBE3A MTDH ARHGEF12 AGMO ACADL PELI1 LMNB1 ANKRD28 GPCPD1 HIBCH ANKRD23 RAD54B GDAP1 FBP2 CEP57L1 XYLT1 AFF1 TNNT3 MTUS1 INTU SLF2 BMS1 EMC2 MAPK1 AFAP1 DAGLA CEP20 LAPTM4B NOTCH2 SCCPDH CEP78 PAK3 G2E3 RTN3 FGFR1 CARNMT1 ERCC8 BZW2 RPS6KA3 CEP70 USP25 PTPN3 UTP20 XPA AKT3 TBC1D5 TTLL7 JCHAIN TNS3 ATP2C1 HCFC2 MIGA1 AGPS KATNBL1 ANKIB1 BUB1B TOP2B AHCTF1 GYG2 WBP4 NOAZFP MOXD1 VPS13B ATF7IP STAU2 NCK1 PGS1 KIF5C PSMC1 ZFHX4 LRBA CERT1 ARHGEF26 HIPK1 TP63 TTN VRK1 USP34 CD109 ADARB1 FYN KANSL1L YAP1 RUNX1T1 TARBP2 ARHGAP10 HERC4 ERBIN CHD6 PLD1 ASB2 NXPE3 ROCK2 ANK3 WNK1 ARHGAP32 MYBPC2 MACO1 PTPN14 DUSP16 COP1 TOLLIP SMARCA1 ANKS3 ATAD1 ARSK APC LHFPL2 GUF1 IGF2BP2 EPS15L1 TASP1 SP110 MARK3 COG6 DENND5A NAPEPLD MEI4 ACVR2A BRD4 IL18 ZBTB16 EARS2 REV3L FNDC1 BAG1 TIAM1 RAD23B MDN1 CAPN3 USP40 VSTM4 STXBP6 PIK3CB FAT4 MYOZ2 QTMAN EED TMCO1 SNX1 PDCD2 COL12A1 STARD7 CCDC18 MIB1 CMYA5 MORC3 FBXO11 TOMM70 CYYR1 TM9SF3 TCP1 SLC12A2 CDH23 ASAP2 KCTD3 ITGAV KCTD9 ADAMTS20 DPP4 AGGF1 IDE FAR2 MME TRIP12 PRKCE ZCWPW2 NF1 SMAD1 GSR KIAA0825 SBF2 MERTK PPP2R3B PPIP5K2 SDK1 COQ8A GOLGA4 PXK IQGAP1 TMTC4 ARHGAP29 FRY TTC3 NOX4 USP45 ZFAND4 ADCY9 MGLL JAM2 GFRA1 PTK2 IFI44 NAA50 ATG2B EYA4 CERS6 UBP1 SLC49A4 SMTNL2 CHD7 DOK5 SNAP91 UBE2D1 SEMA3F AKAP7 WWP1 TRDN TLN2 RAB3GAP1 PRDM4 TCEA1 ARHGAP12 EIF4G3 ATP2B1 SPINT2 SLC7A2 TAB2 MYPN POLD3 ADAMTSL3 WDR62 PPHLN1 PPP1R12B HSP90B1 SLC9D1 SCAMP1 PJA2 ANAPC4 NSRP1 PARL EML4 PDZD2 GALNT17 ATXN2 PHF20 FHOD3 TMEM120B POLQ WDR36 CTSO NCAPG SYNE1 THAP12 HERPUD2 RIPK2 MYO5B COIL RERE BOLL UTRN TMEM266 KMT2C PLCL1 HPS3 ST3GAL6 MED15 ARNT2 SEC24A SESTD1 RGL1 ZNRF1 ADAM10 SLC43A2 MED12L ARPP21 TMEM123 SFMBT2 CCNI HACD1 ABCC4 PRMT2 BTBD3 TRAPPC8 USP47 COL5A1 ADAM9 CDON ADAMTS9 BCAT1 SUGT1 OSBPL9 KMT2E CBLB CIT MINDY3 CAAP1 FGFR2 TBCE UBE3C TBCEL MPDZ COPS4 SUMF1 SLC25A26 CCDC93 NARS2 STT3A STAU1 SUCLG2 RAB23 SNX14 NECTIN3 POFUT3 TRIM14 CLCN5 ERBB3 SERINC3 ITGB8 CAPZB MON2 KIF22 TRPC1 IQGAP2 TENT4A PGM5 SSBP2 PCDH7 CPNE8 CDC14B POPDC1 NDST1 SLC4A4 RHEB VPS50 ITGA4 ADGRA3 RBFOX2 P2RX4 CEP85L LNX2 SESN3 CCPG1 PLXDC2 ZC3H6 RARB YES1 FAM13A ANKRD44 NAV2 DICER1 SPIRE1 KIF1B LRRC69 CPNE1 UBR2 PPM1B SMC6 KDM4C VPS33A FRZB DPY19L4 PANK4 VAPA CDYL GIGYF2 HEATR1 ZCCHC2 APLP2 PSTPIP2 MAP9 MYOM1 ADAMTS15 PIGP MED17 ZFYVE16 CDH7 NUP35 VIRMA SLC38A6 PRIM2 WASL CLASP2 HDAC9 SPATA7 FAM169A MAP3K3 EEPD1 EEF1D ZNF423 SCMH1 ERCC6L2 KLF12 EML5 RB1 ZCCHC8 GAB3 FBXW8 LRRFIP2 EPHA4 RPS6KC1 SLC8A3 CACNA2D1 GALK2 KAT2B TCF4 BCL11B MYO1B PAPOLA SETD5 VOPP1 METTL16 MKLN1 KANSL3 SLC25A24 CDK20 PPP2R3A NLN NOL10 PITRM1 RAB6A SLC30A9 CACNA2D3 SPICE1 ZFYVE1 MBNL1 CCSER2 FAP TBC1D1 AXDND1 BMPR1A NEO1 PPP3CA SRBD1 AASS FHIP2A TASOR2 PARPBP MCU ZRANB3 ADAMTSL1 EIF3A OSBPL8 DOCK4 WDR7 CPE LUZP1 PPP2R2B FARSA RNF111 PDE8A SCFD1 KLHDC1 AMBRA1 POSTN SENP7 RIC1 PDHX LONP2 LIMS1 PSMD11 BMP6 TCF12 HHAT NDUFAF6 LEO1 UBR5 EPB41 COL21A1 CATSPERG HADHA TMEM236 RPRD1B CDH1 MAN2A1 GADL1 FAM171A1 DIAPH3 HNRNPC DTNA ZNF827 LMAN2 NR3C1 DNA2 SMAD4 DST PCNX1 SYT9 SUN1 EFNB2 DDX46 PALM2AKAP2 TXNRD2 COBLL1 GSPT1 RBPJ PKNOX2 TASOR ZNF382 RASA1 ANXA3 ALPK3 NGEF DCLK1 MANBA SH3GL3 TSPAN12 HADH TMEFF1 RIMS1 TULP4 SMC4 KIF16B KDM5B NUFIP1 SPARCL1 SCRN3 FOXJ3 FAM135A SCYL3 PBRM1 PPIL1 PDGFC SLC25A27 ATP11C SNX13 MAPK14 STIL CLASP1 CASP9 YIPF4 GBF1 SRSF1 ASPA EIF4A3 BABAM1 HIF3A NUP88 RIMKLB PRMT3 DCUN1D1 CDH2 PBX1 ASB15 SPPL3 CAMSAP1 INPP5B FBXW11 UBL5 MED30 CHEK2 PTBP2 SUCO NT5DC3 FAM13B CEP63 SYDE2 GPD2 PTPRM SRSF11 ATRNL1 CCNC ASAP1 PRRC1 SLC8A2 PHF21A ARHGEF6 CDC42 NUF2 SCN5A RYR3 NRG4 ARL6IP5 SND1 PDPK1 ALCAM ZNF462 INTS10 EPB41L5 FAM76A RNF150 EFCAB5 OBSCN ENAH USO1 NCK2 RMDN2 VRK2 ZFX PPIG ERC1 UBR3 RAVER2 SNRK CPEB3 IGDCC4 GEN1 SORBS1 FOXO3 FBLN5 UAP1 PDZD8 DIP2C DISC1 FCHO2 RUFY3 DCLK2 PDZRN3 SOBP MICU1 UBAP1 APP TFB1M IFFO1 SRGAP2 MEF2C SAFB PARP8 PRELID3A MRS2 TGFB2 NEK1 DNAJC13 PEAK1 EEIG2 L2HGDH RALGPS2 RASGRF2 TTC17 LVRN EVC2 ITGA6 ANOS1 IGF2BP3 MLIP ZC2HC1A BMP2K SOCS7 ITGA1 CPQ TBC1D12 SC5D TMEM87B TMPO SCAF11 PLOD2 NAV1 HOMER1 CWC22 ZDHHC21 ATP9B IARS2 ADGRV1 CDC26 PDSS1 DCAF6 PAPSS1 MBTPS2 EEA1 OTUD4 HECW2 LYPD1 CNTLN PTPN13 GKAP1 F8 INTS4 CCDC6 TMEM38B GJC1 NADK2
Column: 12864_2020_6649_MOESM5_ESM.xlsx-Sheet1-Gene_name
Caption: 2881 differentially expressed circRNAs (DECs, P-adj < 0.05) were identified during all stages (Table S**3**)  Additional file 5: Table S3. Differently expressed circRNAs and their annotations during the seven stages

Paper: PMC7063781
